Gene lists read by software from the paper's tables and supplementary files (Rummagene). Names were converted to human gene symbols, whatever the organism studied; row order is not kept.

Genes (10): ATP5PF F10 F11 F12 F2 F3 F5 F7 F8 F9
Column: polymers-15-00677.nxml--Formula
Caption: the optimized formula. Under our experimental conditions, a total of 15 runs were formulated (**Table 2**)  Composition of SMV-BS and their physicochemical characteristicsA: SPCMolar ConcentrationF1F2F3F4F5F6F7F8F9F10F11F12F13F14F15

Paper: PMC9921379
